Paper: PMC11139924
Source: Rummagene, which extracts columns of genes from supplementary tables. Genes are given as human symbols even where the study used another organism, and not in the table's order.

Column: 41598_2024_Article_61807.nxml-Table_1-Gene
Genes (19): HSPA2, DNAJC14, DNAJC1, DNAJC13, HSPA13, CRYAA, ODF1, DNAJC21, SEC63, DNAJA2, CCT7, CCT4, HSPA12A, HSPA1B, HSPA1A, DNAJC5B, HSPA1L, HSPA5, DNAJA1

Column: 41598_2024_61807_MOESM2_ESM.xlsx-Mutation_frequency_of_HSP_genes-Table_S1_Mutation_frequency_of_HSP_genes_P-values_were_obtained_by_comparing_the_mutation_frequency_of_each_HSP
Genes (73): DNAJB7, HSPH1, IFT25, HSPE1, HSPA13, DNAJB1, HSPB3, DNAJC24, HSPA1L, HSCB, HSPA12A, TCP1, BBS10, DNAJC10, DNAJC30, HSPA4L, DNAJB13, HYOU1, DNAJA3, MKKS, DNAJB2, HSPA6, DNAJB14, DNAJC19, DNAJC5, HSP90B1, HSPA5, HSPA1B, CCT5, DNAJB6, DNAJC14, DNAJC7, DNAJC27, CCT7, HSPA12B, CCT2, DNAJC13, DNAJC6, DNAJC11, GAK, HSP90AB1, DNAJC28, DNAJC3, DNAJC1, ODF1, CCT8, DNAJC12, HSPA14, DNAJB4, DNAJA2, DNAJB8, DNAJC22, HSP90AA1, HSPA2, DNAJA1, CCT6B, DNAJB12, DNAJC9, SACS, DNAJB9, HSPB8, DNAJC2, HSPA8, SEC63, DNAJB5, CCT3, HSPA4, DNAJC16, BBS12, HSPA9, DNAJC5B, DNAJC21, HSPD1
